Paper: PMC11457229
Source: Rummagene, which extracts columns of genes from supplementary tables. Genes are given as human symbols even where the study used another organism, and not in the table's order.

Column: Table_2.xlsx-Supplementary_table_2_TNBC_clu-Gene
Genes (139): TIMP1 DUT FXYD6 MYL9 RFC4 CCDC34 CA2 THBS1 WNT7A ATP1B1 AREG KRT19 CKB CALD1 BMP7 ANLN HMGB2 EDIL3 SMC3 KRT80 MYBL1 MRPL21 SCRG1 DIAPH3 PMEPA1 STC2 MGAT4B ESM1 STMN1 CENPE AP1S2 CCL2 MALL AP1S3 DCK UBE2C LIF PCP4 SPP1 S100A8 SHARPIN B2M TSTD1 GNG2 MMP9 DPY19L3 INHBA NUF2 UPK1B HMGA1 DSC2 MMP13 RNF24 PTMA EMP1 ADM SDC1 RPS19BP1 ANKRD1 CENPW SMC4 GUK1 GPNMB CDO1 GEM PTX3 COL1A1 SMC2 TSPAN8 RPL31 MYLK COL11A1 KIF23 APOE COL2A1 TOP2A COL1A2 ITGA5 KRT14 TPX2 CRABP2 HAS2 DKK1 ASPM KNL1 SFRP2 KIF20B EFHD1 S100A4 WNT5A ATG101 IGFBP7 SAT1 TK1 CTSD DPP4 TXN CCN2 FABP3 COXFA4L3 CAT WFDC2 CST6 MRPL55 HAPLN1 COL3A1 ALDH1A3 DBF4 LOX CYP1B1 FAM3D SRSF7 TF ANXA1 TUBB4B IFI6 CD59 ECRG4 COL5A1 COL5A2 KRT17 PTGS2 PERP TM4SF18 ITGA3 ACTA2 MEI4 MCM6 MGST1 PLAUR TPM2 MAL ACTG2 MT2A CRYAB UBE2S CDC20 S100A2 SERPINE1

Column: Table_3.xlsx-Sheet2-Genes; Table_3.xlsx-Sheet1-Genes
Genes (40): THBS1 PLAUR JAG1 GEM FN1 SERPINE1 MSC HSPB1 SAT1 ETS1 EIF1 CTNNB1 EIF3B HSD11B1 HADH GADD45B ACTA2 MYC PTX3 LIF DBI SLC20A1 CLDN1 FOS CCL2 ICAM1 PLAU TRIB1 CSF2 TF PTGS2 CCND1 COL1A2 SLC4A7 BCAR3 TIMP1 HDGF ST13 VEGFA LGALS3
